Paper: PMC9697519
Source: Rummagene, which extracts columns of genes from supplementary tables. Genes are given as human symbols even where the study used another organism, and not in the table's order.

Column: marinedrugs-20-00661.nxml--Pos
Genes (7): C4A, DIO2, CYRIB, C2, C3, C5, C6
